Paper: PMC4220794
Gene lists read by software from the paper's tables and supplementary files (Rummagene). Names were converted to human gene symbols, whatever the organism studied; row order is not kept.

Column: 1559-0275-10-19-S2.pdf-0-GENESY_MBOL
Caption: Approximately 31 proteins showed more than 1.5-fold increase, suggesting an up- regulation (Additional file **2**)  Additional file 2: Table S2Up-regulated proteins in ALS-CSF. Description of data: Table showing 31 up-regulated proteins with more than 1.5-fold increase in ALS-CSF compared to normal CSF  Click here for file
Genes (5): CHIT1, CRISPLD1, KRT2, PROZ, SPP1

Column: 1559-0275-10-19-S2.pdf-1-Unnamed_2
Genes (5): CHI3L2, F10, KRT10, KRT14, KRT20

Column: 1559-0275-10-19-S2.pdf-2-Unnamed_2
Genes (5): ADM, CHRD, GPNMB, KRT1, SPP1

Column: 1559-0275-10-19-S2.pdf-3-Unnamed_2
Genes (6): CFHR1, CHI3L1, GAS6, KLK7, KRT6A, PROC

Column: 1559-0275-10-19-S2.pdf-4-Unnamed_2
Genes (5): ASPH, F2, KRT5, METRN, TWSG1

Column: 1559-0275-10-19-S1.pdf-0-Gene_Symbol
Caption: controls and ALS were pooled, depleted of abundant proteins and electrophoresed on SDS-PAGE (Figure **1**)  Additional file 1: Table S1List of proteins identified in ALS-CSF. Description of Data: A list of the peptides and their fold changes of the 819 proteins identified in ALS-CSF using SEQUEST and Mascot  Click here for file
Genes (7): APOA4, APOE, KLK6, PTGDS, TTR, UBB, UBC

Column: 1559-0275-10-19-S1.pdf-2-Unnamed_1
Genes (5): AZGP1, CFH, HPX, NPC2, SPP1

Column: 1559-0275-10-19-S1.pdf-3-Unnamed_1
Genes (6): CHGA, CNDP1, CST3, F2, IGFBP7, SERPINF1

Column: 1559-0275-10-19-S1.pdf-4-Unnamed_1
Genes (5): CHI3L1, CLEC3B, GC, PEBP4, SPP1

Column: 1559-0275-10-19-S1.pdf-8-Unnamed_1
Genes (7): GSN, NEGR1, NUCB1, PCSK1N, PPIA, S100A9, SERPINA3

Column: 1559-0275-10-19-S1.pdf-10-ORM1
Genes (5): CP, GSN, PPIB, SPARCL1, UBA52

Column: 1559-0275-10-19-S1.pdf-11-Unnamed_1
Genes (5): GOT1, PCOLCE, SCG3, SELENBP1, SERPINA7

Column: 1559-0275-10-19-S1.pdf-12-Unnamed_1
Genes (6): ECM1, GSN, HBA2, PRDX2, QDPR, RBP4

Column: 1559-0275-10-19-S1.pdf-13-Unnamed_1
Genes (6): A1BG, ECM1, HBB, TF, TPI1, TXN

Column: 1559-0275-10-19-S1.pdf-14-Unnamed_1
Genes (8): ALDOC, C3, CA1, CFD, KNG1, LMAN2, SERPIND1, SOD3

Column: 1559-0275-10-19-S1.pdf-15-Unnamed_1
Genes (5): C7, CD14, CPE, KRT1, RNASET2

Column: 1559-0275-10-19-S1.pdf-18-Unnamed_1
Genes (9): DBI, ITIH4, KNG1, MB, RNASE1, SCG3, SERPINA4, SPARC, TPI1

Column: 1559-0275-10-19-S1.pdf-19-Unnamed_1
Genes (7): AGT, AMBP, B2M, CACNA2D1, DBI, ITIH4, PKM

Column: 1559-0275-10-19-S1.pdf-22-Unnamed_1
Genes (6): C1S, LGALS1, NRCAM, PKM, PLTP, RNASE4

Column: 1559-0275-10-19-S1.pdf-24-Unnamed_1
Genes (5): CANT1, CTSD, MCAM, PLG, PLTP

Column: 1559-0275-10-19-S1.pdf-25-Unnamed_1
Genes (7): C1R, DBI, FN1, LRG1, MMP2, OPCML, THY1

Column: 1559-0275-10-19-S1.pdf-26-Unnamed_1
Genes (7): AFM, CRTAC1, DKK3, NTM, OGN, SEMA7A, SIRPA

Column: 1559-0275-10-19-S1.pdf-27-Unnamed_1
Genes (5): CNTN2, KRT10, MMP2, NRCAM, NTM

Column: 1559-0275-10-19-S1.pdf-29-Unnamed_1
Genes (8): AHSG, C2, CLSTN1, DBI, GM2A, LDHB, NCAM1, SERPINA5

Column: 1559-0275-10-19-S1.pdf-30-Unnamed_1
Genes (6): CD99L2, FAM3C, FBLN1, FN1, LSAMP, TPP1

Column: 1559-0275-10-19-S1.pdf-31-Unnamed_1
Genes (5): CADM4, NCAM1, NTM, SEMA7A, SERPINA1

Column: 1559-0275-10-19-S1.pdf-32-Unnamed_1
Genes (9): APLP2, C2, CFI, IGFBP2, LY6H, SERPINA6, SERPINF2, SERPINI1, VSTM2A

Column: 1559-0275-10-19-S1.pdf-33-Unnamed_1
Genes (7): ALDOA, CHI3L2, FUCA2, GPX3, KRT2, NFASC, NRXN3

Column: 1559-0275-10-19-S1.pdf-34-Unnamed_1
Genes (9): APOA1, BTD, CBLN3, FN1, HSPA5, KNG1, NPTXR, PGLYRP2, SERPING1

Column: 1559-0275-10-19-S1.pdf-35-Unnamed_1
Genes (11): ALCAM, APLP2, APP, C1QTNF5, CADM3, CPQ, DDAH1, LY6H, SCG5, SIRPB1, YWHAZ

Column: 1559-0275-10-19-S1.pdf-36-Unnamed_1
Genes (6): APP, C2, CHL1, KRT9, NFASC, PRDX1

Column: 1559-0275-10-19-S1.pdf-37-Unnamed_1
Genes (7): APP, C9, GOLM1, IGFALS, NCAM2, NFASC, SCG5

Column: 1559-0275-10-19-S1.pdf-38-Unnamed_1
Genes (7): ACTB, ACTG1, APP, DBI, EFEMP1, FBLN1, PLG

Column: 1559-0275-10-19-S1.pdf-39-CECR1
Genes (11): ACTA1, ACTC1, APLP2, C8B, CADM1, CADM3, CNTFR, CUTA, DDAH1, IGFALS, NPTX1

Column: 1559-0275-10-19-S1.pdf-40-Unnamed_1
Genes (14): APOH, CBLN1, CD59, CD99L2, CGREF1, CHI3L2, GGH, HEXA, HEXB, LGALS3BP, NUTF2, PIK3IP1, SOD1, SUMO2

Column: 1559-0275-10-19-S1.pdf-41-Unnamed_1
Genes (10): APLP2, CADM1, CDH15, COL6A1, DBI, HRG, LCAT, NFASC, PFN1, VTN

Column: 1559-0275-10-19-S1.pdf-42-Unnamed_1
Genes (17): APCS, APOC3, APOD, ART3, C1QC, CALB1, CALM3, CFHR1, CFHR2, CUTA, ENDOD1, FABP5, FOLR2, NRN1, NRXN3, SH3BGRL3, VSTM2B

Column: 1559-0275-10-19-S1.pdf-43-GRIA4
Genes (10): ACTA2, ACTG2, ART3, C1QB, C5, IGFBP6, LRRC4B, MDH1, PENK, TIMP1

Column: 1559-0275-10-19-S1.pdf-44-ENO2
Genes (14): ART3, CRP, GDA, HBD, MAN2A2, MDH1, NECTIN1, NPPC, ORM2, PAM, PROS1, RTN4RL2, TMEM132A, YWHAE

Column: 1559-0275-10-19-S1.pdf-45-Unnamed_1
Genes (13): CALM1, CALR, CPB2, CUTA, FBLN1, HP, IGLL5, IGSF8, ITIH5, NRXN3, PAM, RARRES2, TMEM132A

Column: 1559-0275-10-19-S1.pdf-46-ITIH1
Genes (10): FBLN1, FKBP1A, FSTL4, FXYD6, GDI1, NEO1, NPY, PAM, PRDX2, TMED7-TICAM2

Column: 1559-0275-10-19-S1.pdf-47-Unnamed_1
Genes (16): ACYP1, CALY, CDH13, CPB2, EXTL2, LBP, MT1A, MT1G, MT1H, MT1X, MT2A, NEO1, OMG, PPIAL4A, PVR, TALDO1

Column: 1559-0275-10-19-S1.pdf-48-PAM
Genes (12): GOLM2, GSTP1, ISLR, ITIH2, ITIH5, PAM, PVR, SNCG, SOD2, SUMO2, SUMO4, TGFBI

Column: 1559-0275-10-19-S1.pdf-49-CD99L2
Genes (13): CA3, FKBP1A, GOLIM4, HGFAC, HP, IL6ST, MOG, NELL2, NRP1, PRELP, PVR, QSOX1, SDF4

Column: 1559-0275-10-19-S1.pdf-50-Unnamed_1
Genes (14): GSTO1, ITIH5, MOG, NELL2, NRXN2, PDIA3, PIK3IP1, PLEKHB1, PLGLB1, QSOX1, RGMA, SUMO3, TCN2, VCAM1

Column: 1559-0275-10-19-S1.pdf-51-Unnamed_1
Genes (14): ATP6AP1, C1RL, CNTNAP4, CTSH, GNPTG, MAP1LC3B, MAP1LC3B2, MOG, NECTIN1, NRP1, PVR, SCG2, SDF4, TMED7

Column: 1559-0275-10-19-S1.pdf-52-CECR1
Genes (8): FAT2, GOLM2, MAN1A1, MLEC, NCAN, NELL2, P4HB, RGMA

Column: 1559-0275-10-19-S1.pdf-53-RGMA
Genes (11): AP2B1, C16orf89, DPP7, GOT2, ITIH3, JAM2, MOG, PROC, PTPRD, S100A4, S100A7

Column: 1559-0275-10-19-S1.pdf-54-Unnamed_1
Genes (11): ACTG2, AP2B1, CDH6, CLN5, CNTNAP4, MXRA7, NICOL1, PLEKHB1, SPON1, TCN2, TNXB

Column: 1559-0275-10-19-S1.pdf-55-Unnamed_1
Genes (12): BCAN, HLA-C, KRT6A, KRT6B, MOG, MXRA7, PSAT1, RELN, RTN4R, SIAE, SLC3A2, TNXB

Column: 1559-0275-10-19-S1.pdf-56-Unnamed_1
Genes (11): APOA2, ARHGDIA, B3GNT2, CDH2, CPN2, DCD, FMOD, IGFBP4, NECTIN1, RELN, VCAM1

Column: 1559-0275-10-19-S1.pdf-57-IGFBP3
Genes (14): BCAN, C16orf89, CTSF, CTSZ, DAG1, EPDR1, GSTO1, IGFBP3, KRT14, MOG, PLEKHB1, PPIC, PTPRD, SELENOM

Column: 1559-0275-10-19-S1.pdf-58-Unnamed_1
Genes (13): ASPH, CD55, CTSC, LYNX1, NDRG2, NRXN1, NTRK2, PRKCSH, RNASE2, SEZ6L2, SLC3A2, TIMP2, WFIKKN2

Column: 1559-0275-10-19-S1.pdf-59-VCAM1
Genes (16): ANGPTL7, APOC2, CBR1, CNTNAP2, CTSC, FUCA1, GFRA2, JAM3, L1CAM, NDRG2, NPTX2, OLFML3, PLEKHB1, PSAT1, SEZ6L2, SLPI

Column: 1559-0275-10-19-S1.pdf-60-Unnamed_1
Genes (12): ASPH, EFNA5, EPHA4, F5, FSTL1, ITIH1, KLK11, KRT5, L1CAM, LDHA, MXRA7, SPOCK1

Column: 1559-0275-10-19-S1.pdf-61-SEZ6L2
Genes (16): ASAH1, ASPH, C6, CARTPT, CCDC126, CD44, CLEC11A, CSF1R, ENPP6, IGLON5, KRT6C, MASP2, PTPRD, SEZ6L2, SLC3A2, YWHAB

Column: 1559-0275-10-19-S1.pdf-62-Unnamed_1
Genes (15): ASAH1, CD163, CD55, CHST10, GFRA2, IL6ST, LCP1, MANBA, MANEAL, NTRK2, PGAM1, PGAM4, PLD3, PON1, VASN

Column: 1559-0275-10-19-S1.pdf-63-Unnamed_1
Genes (14): ASPH, C8A, CADM2, CD163, GM2A, LINGO1, NTRK2, PRSS1, PRSS2, SMPDL3B, THBS2, TXNDC17, UCHL1, YWHAG

Column: 1559-0275-10-19-S1.pdf-64-LOC100510327
Genes (18): ARHGDIA, ASPH, CD99L2, CNTN4, CNTN6, FETUB, GALNT2, IL6ST, KLK11, KRT16, LDHA, MIF, NAXE, NICOL1, NID1, NPTN, NRP1, NRP2

Column: 1559-0275-10-19-S1.pdf-65-LOC100507680
Genes (10): ASPH, CADM2, ERAP1, FGFR2, GLDN, GRIA4, IGSF21, ITIH1, SELENOP, SOD2

Column: 1559-0275-10-19-S1.pdf-66-LOC100507705
Genes (13): CADM2, F12, F9, FSCN1, GRIA4, LDHA, OAF, PI16, PTPRZ1, SEMA6D, SKP1, TBCA, VCAN

Column: 1559-0275-10-19-S1.pdf-67-LOC100507680
Genes (13): ADM, BLVRB, DTD1, EFNB2, FGFR1, FGFR2, HSPA1L, MIA, PLXDC2, PROCR, RCN1, ROBO1, SELENOP

Column: 1559-0275-10-19-S1.pdf-68-Unnamed_1
Genes (12): ASAH1, CA4, CTSS, ECM2, FGFR2, HLA-B, ICOSLG, IGFBP5, PTPRS, SHBG, SMPDL3B, TWSG1

Column: 1559-0275-10-19-S1.pdf-69-Unnamed_1
Genes (9): AEBP1, CPVL, ENPP5, FGFR2, HLA-A, LDHA, NME1, SEZ6, SHBG

Column: 1559-0275-10-19-S1.pdf-70-GFRA2
Genes (14): ACTBL2, CD44, COTL1, ECM2, EGFR, EPHA10, GMFB, GMFG, GPLD1, HABP2, MSN, NID2, PTPRS, RNF13

Column: 1559-0275-10-19-S1.pdf-71-CD44
Genes (21): ADIPOQ, CSTB, DCN, EGFR, ENO1, F10, FGFR1, FHL1, GAPDH, GPLD1, HABP2, HSPA8, KRT3, PGLS, PRCP, PTPRS, ROBO1, SPINK6, TMED7-TICAM2, TXNDC5, VSNL1

Column: 1559-0275-10-19-S1.pdf-72-Unnamed_1
Genes (10): CBLN4, COL1A1, HSP90B1, HSPA8, LAMA2, NRP2, PCDH1, PEPD, SEMA3G, SEMA6D

Column: 1559-0275-10-19-S1.pdf-73-NRP2
Genes (15): CHIT1, CTSS, DPP6, EGFR, FGFR1, GRB2, KRT8, LAMC1, MEGF8, NME1, NPTN, PRRT3, PTPRG, SGCE, VIM

Column: 1559-0275-10-19-S1.pdf-74-Unnamed_1
Genes (20): CALML3, CLSTN2, CTBS, CTSC, DPP6, FGFR1, GAS6, IDS, LRRC4, MSLN, MYDGF, NEFM, NENF, NLGN3, NTRK2, NUCB2, POMGNT1, PRSS3, SGCE, SIRPG

Column: 1559-0275-10-19-S1.pdf-75-Unnamed_1
Genes (18): CACHD1, CSF1, CXCL16, DPP6, DSC2, ECM2, KRT79, LOC100507703, MFGE8, MGAT1, MRC1, NPEPPS, NRXN2, PCDH1, PEPD, PRSS3, SERPINB1, TAGLN

Column: 1559-0275-10-19-S1.pdf-76-Unnamed_1
Genes (14): BCHE, GAS6, HBZ, HPR, HSPG2, LAIR1, LRP1, METRN, PCDH8, PODXL2, SEMA4B, SEMA6A, SORT1, SPON2

Column: 1559-0275-10-19-S1.pdf-77-Unnamed_1
Genes (18): CACNA2D2, CAT, CBR3, DSC2, ECRG4, FGA, FGFR1, GRB2, GSTO1, HLA-DQA2, HLA-DRA, KIT, LOC100507703, LYZ, NQO2, PRNP, SHBG, TXNDC5

Column: 1559-0275-10-19-S1.pdf-78-LPHN1
Genes (22): ATP6AP2, AXL, BPNT2, CD44, FOLR3, HEPACAM, HSPA1A, HSPA2, HSPA6, IDS, KIT, LAIR1, LOC100507703, MAG, MANEAL, PCDH8, PCSK2, PTPRF, SUGT1, TNFRSF21, VAPA, VSIG4

Column: 1559-0275-10-19-S1.pdf-79-PTPRF
Genes (23): AXL, CD9, FGFR2, FHL1, GDI2, LGALS3, LOC100507703, MAG, MFGE8, NPDC1, OLFML2A, PCDH9, PCSK2, PDGFRB, PGK1, PITHD1, PPIAL4E, PPIAL4G, PRSS3, RGN, THBS1, THBS4, XYLT1

Column: 1559-0275-10-19-S1.pdf-80-Unnamed_1
Genes (22): ADAM11, ATP1B2, CD44, CD58, COLEC12, DDRGK1, FHL1, KRT76, LMAN1, LOC100507703, MAG, NLGN4X, NLGN4Y, PCDH9, PCSK2, PLOD3, PRCP, SFN, SUGT1, TGFBR3, YWHAH, YWHAQ

Column: 1559-0275-10-19-S1.pdf-81-VCAN
Genes (17): ADGRL1, APOL1, CD58, DDR1, FHL1, FTL, HAPLN4, ICAM5, KRT19, LAYN, LOC100507703, LTF, NBL1, PSAP, SPINT2, SQSTM1, TMEM132D

Column: 1559-0275-10-19-S1.pdf-82-LOC100507703
Genes (12): DDR1, DIPK1C, FSTL3, FTH1, KRT13, KRT7, LAMP1, LOC100507703, PPP5C, SEZ6L, SUSD5, SYT1

Column: 1559-0275-10-19-S1.pdf-83-LOC100507703
Genes (20): ADGRL3, APOL1, CD200, CFHR3, EFNB1, FCGBP, FHL1, ICAM2, KLKB1, KRT17, KRT20, LOC100507703, LTF, MCUR1, NME1-NME2, PARK7, PLS3, SCN3B, SLITRK5, VAPA

Column: 1559-0275-10-19-S1.pdf-84-Unnamed_1
Genes (17): AGA, AGRN, CA2, CBLN2, CHRDL1, FGA, IDS, KLK7, KRT13, KRT15, LRRC4C, PCDHGC5, PLS3, SCN4B, SEMA6D, SEZ6L, TMEM132C

Column: 1559-0275-10-19-S1.pdf-85-COL18A1
Genes (25): ABHD14A, ADAM22, AQP4, ASPH, CD200, CDH11, CHST8, CSF1, CTHRC1, FAM20B, FGFR2, FRZB, ICAM1, KRT75, KRT77, MGRN1, NRXN1, PCDHGC5, PCSK1, PLA2G15, PLXNB2, SEMA6D, SIRPG, ST6GAL2, VSIG4

Column: 1559-0275-10-19-S1.pdf-86-Unnamed_1
Genes (26): A2M, ADAM22, AKR1B1, AQP4, ASPH, CD109, COMP, DLST, EGFR, FBLN5, FGFR2, GPC1, IL1RAP, KRT222, KRT4, MGRN1, MINPP1, MSLN, NBL1, NEFM, NLGN2, PDIA4, POTEE, POTEF, SQSTM1, VSIG4

Column: 1559-0275-10-19-S1.pdf-87-Unnamed_1
Genes (25): CFHR3, CLSTN3, COL18A1, COL1A2, DSG2, ESAM, GAS6, HLA-G, IFNAR2, KIAA0319, LAMP2, LYVE1, MAN1C1, NLGN1, P3H4, PCDH7, PCMT1, PGM1, PRDX4, SHISA5, SLITRK1, SORCS1, ST6GAL2, TKT, YIPF3

Column: 1559-0275-10-19-S1.pdf-88-Unnamed_1
Genes (26): ADAMTS4, AP1B1, B3GALNT1, CD109, CD46, CDH4, COL18A1, FAM20C, FAM234B, FKRP, FSTL5, GFAP, HES7, KRT80, MAN2B2, MFAP4, NCSTN, NEU1, OSMR, PCDHAC2, PON3, QSOX2, SIGLEC14, SPOCK2, ST8SIA3, VSIG4

Column: 1559-0275-10-19-S1.pdf-89-Unnamed_1
Genes (29): CD46, CRISPLD1, CSPG5, DCC, EPHA7, ESD, GALNS, GALNT1, GDI2, GLOD4, GSTT1, HTRA1, KRT80, LAMB1, LINGO2, LTBP4, MAN1B1, MFAP4, OLFM1, OMD, PCDH10, PCDH7, PCDHAC2, PGM1, POC1B-GALNT4, PROZ, SERPINB6, SIRPG, TNR

Column: 1559-0275-10-19-S1.pdf-90-MASP2
Genes (21): ATP1A2, ATRN, BMPR2, CD46, CDH5, COL6A3, DPP10, DPP3, DSC1, HYOU1, IGSF1, LINGO3, LTBP4, MST1, MXRA8, PTPRN2, PTPRR, RELT, SLC38A10, SMOC1, SPOCK3

Column: 1559-0275-10-19-S1.pdf-91-PCSK1
Genes (30): ADAM10, ADAMTS1, ALDOB, ANPEP, ATRN, B4GALT1, CAMK2B, CANX, CD109, COL6A2, CSPG4, GALNT13, GSS, IFNAR2, IL1RAP, KRT25, KRT27, KRT28, OR1K1, PAPPA2, PCDH10, PCSK1, PKLR, PTPRN, PTPRN2, RRAGA, SELL, SNX6, UNC5C, VCAN

Column: 1559-0275-10-19-S1.pdf-92-ACE
Genes (29): ACE, AIM2, ATF6B, CAMK2B, CDH1, CDH10, COL3A1, COL6A2, COL6A3, EPHA10, FGFR3, GALNT4, GGT7, HCN1, IDH1, KRT31, KRT33A, KRT33B, MAN2A1, MINPP1, PCDH17, POC1B-GALNT4, PTPRN, ROBO2, RRAGB, SIGLEC5, SPINT1, TMEFF1, TYRO3

Column: 1559-0275-10-19-S1.pdf-93-Unnamed_1
Genes (32): ATP1A1, CAMK2A, CAMK2B, CDH20, CHRD, CNTN5, COCH, COL6A2, FGFR3, GALNT10, GALNT7, GPNMB, HSP90AB1, IL1RAP, KRT23, KRT34, KRT40, KRT72, LAMB2, MSANTD3-TMEFF1, MSTN, NTNG1, NTRK3, POTEI, POTEJ, ROBO2, RRAGB, SEMA3B, SEMA6B, SLC12A2, SMPDL3A, SULF2

Column: 1559-0275-10-19-S1.pdf-94-SULF2
Genes (32): APOB, ATP1A1, ATP1A3, ATP4A, CAMK2B, CEMIP, EPHB3, F13B, GAA, GALNT18, GPI, HK1, IFIT3, ITGA7, KIAA0319, KRT12, KRT71, KRT72, KRT73, KRT74, MASP1, MELTF, MERTK, MMRN2, NTNG1, NTRK3, PLS1, PTPRC, RDX, RGMB, SNED1, SNX6

Column: 1559-0275-10-19-S1.pdf-95-Unnamed_1
Genes (35): ACE, ADAMTS3, ARMH4, CACNA2D3, CD93, CEL, CLCNKB, CNTN3, COL14A1, COL15A1, COL6A3, CPXM2, DSC3, EZR, HEG1, HK1, IGF2R, ITGA7, KRT84, NAGLU, NSF, NTRK3, PAPLN, SEZ6L, SLC12A5, SLITRK3, SLITRK6, SORL1, ST6GALNAC1, TMEM108, TMEM132E, TRMT2A, UNC5B, ZBED8, ZBTB33

Column: 1559-0275-10-19-S1.pdf-96-OSMR
Genes (26): ACAN, ADGRB2, AP2A1, AP2A2, CLUH, CNTNAP3, CNTNAP3B, CNTNAP5, COL6A3, DNER, LTBP1, MEGF10, MIA3, MRC2, NEMF, NOTCH2, PAPPA2, PLXNB3, PTPRT, PZP, SEMA3E, SEMA3F, SEMA4D, SEMA4G, THBS3, VPS54

Column: 1559-0275-10-19-S1.pdf-97-LTBP1
Genes (10): ABCA2, CENPF, CPD, DNHD1, DOCK10, FRMPD1, KMT2C, LRP1B, SMC1A, SPAG17

Column: 1559-0275-10-19-S3.pdf-1-Unnamed_2
Caption: analysis identified 819 proteins using SEQUEST and Mascot (Additional file 1: Table S1). Approximately **3**  Additional file 3: Table S3Proteins down-regulated in ALS-CSF. Description of Data: List of 17 down-regulated proteins which showed a decrease of 0.5 fold or more, in ALS-CSF samples  Click here for file
Genes (6): ALB, ESD, HBA2, HBB, HP, PGK1

Column: 1559-0275-10-19-S3.pdf-2-Unnamed_2
Genes (6): CA3, CRP, IGLL5, MB, ORM1, PRSS3
